Gene lists read by software from the paper's tables and supplementary files (Rummagene). Names were converted to human gene symbols, whatever the organism studied; row order is not kept.

Genes (233): CYBB OS9 THBS1 MMP3 TH CDKN1A PSEN2 MDM2 TIMP1 PIK3R2 PGK2 CHRNA7 NOS1 HBB PDGFB TEK HYOU1 STC1 MKNK1 SLC2A1 INSR NRP2 PIK3R1 IFNGR1 PAM USF1 TSC2 EGLN2 PIK3CD SOD2 UCP2 PFKL NOTCH1 ATP1B1 RBX1 PFKM PDIA2 ENO2 SMAD3 IL1B ARNT2 ADRA1B PRKAA1 PLOD1 ENO1 MT3 LMNA EIF4E2 ITPR2 PMAIP1 PIK3CA VEGFA MMP2 IFNG NFKB1 CCL2 PDHB PFKP STAT5B ACTN4 EPO RYR1 IGF1 CUL2 TGFB2 IGFBP1 ANGPTL4 STC2 PKLR CDKN1B ERBB2 LDHA LDHB SMAD4 ADAM8 MMP14 NPPA MDM4 EP300 PIK3CB CD24 EGLN1 SCNN1B TFRC ELOC ELOB DPP4 NPEPPS ENO4 ALDOA BCL2 BAD CAMK2G PDE5A ETS1 PRKCA TGFB3 ANGPT1 CYP1A1 ATP1A2 IL6 CHRNB2 HMOX1 AQP1 ASCL2 ENG LDHAL6B E2F1 AKT1 HSP90B1 HKDC1 ALAS2 NOS3 BBC3 PFKFB3 EDN1 ALDOB ATP1A1 VHL CAV1 CAMK2D ANGPT2 RPS6 TF HBG2 CREBBP MTOR NPPB PLCG1 HMOX2 BNIP3 SLC29A1 CITED2 SATB1 EGF EIF4E1B EPAS1 EDNRB SFRP1 PRKCB ARNT HIF3A PPARA EGFR ALDOC MKNK2 LDHC PDHA1 LDHAL6A INS AKT3 IGF1R STAT3 ADA CAMK2A DDIT4 MAP2K2 PGF ANG PRKCG CIAO3 SERPINE1 SLC8A1 RPS6KB2 MAPK3 HK3 EDNRA CLDN3 NOS2 POLR2A CDH1 ENO3 PIK3CG COPS5 KCNK3 HMBS GAPDH AKT2 ITPR1 PDHA2 RELA TGFA NR4A2 PSMC3 EIF4E FLT1 IL6R TNC TNF SHC1 ELF2 TP53 PLOD2 IGFBP2 UBE2B CASR TGFBR1 EIF4EBP1 VCAM1 RPS6KB1 SNAI3 CAMK2B MAP2K1 LTBR HK1 PIK3R3 IFNGR2 VLDLR PRKAA2 NDRG1 ANGPT4 VEGFC MAPK1 TGFB1 EGLN3 PDK1 BACH1 KCNMA1 TLR4 CXCR4 PGK1 GATA6 PLCG2 SOD3 PML HK2 SPRY2 NRP1 ADM HIF1A ADORA1 ARG2 IL1A
Column: 41598_2022_15246_MOESM1_ESM.xlsx-ST_19-Supplementary_Table_19_Frequency_of_genetic_alterations_in_the_hypoxia-related_genes_of_1396_individuals_with_Tumor_Stage_I_across_17_cancer_types; 41598_2022_15246_MOESM1_ESM.xlsx-ST_20-Supplementary_Table_20_Frequency_of_genetic_alterations_in_the_hypoxia-related_genes_of_2306_individuals_with_Tumor_Stage_II_across_17_cancer_types; 41598_2022_15246_MOESM1_ESM.xlsx-ST_21-Supplementary_Table_21_Frequency_of_genetic_alterations_in_the_hypoxia-related_genes_of_2029_individuals_with_Tumor_Stage_III_across_17_cancer_types; 41598_2022_15246_MOESM1_ESM.xlsx-ST_22-Supplementary_Table_22_Frequency_of_genetic_alterations_in_the_hypoxia-related_genes_of_612_individuals_with_Tumor_Stage_IV_across_17_cancer_types; 41598_2022_15246_MOESM1_ESM.xlsx-ST_23-Supplementary_Table_23_Frequency_of_genetic_alterations_of_hypoxia-related_genes_per_metastasis_status; and 1 more
Caption: genomic alterations in TP53 (0.476), PIK3CA (0.341), and COPS5 (0.246) (Fig. 1B and Table **S1**)  Supplementary Information

Genes (108): ALDOA BCL2 CDKN1B NFKB1 SLC2A1 BBC3 ANGPT1 ANGPTL4 ACTN4 EIF4EBP1 NDRG1 VLDLR NOTCH1 CCL2 CDH1 VEGFC EDNRA IL1A MTOR NRP2 PRKCA ENG IGFBP2 BNIP3 HIF1A TP53 PIK3CA EGLN3 CDKN1A IGFBP1 TNC MAPK3 IL1B EDNRB CXCR4 EPO PGF CITED2 E2F1 ERBB2 PML FLT1 MAPK1 NOS2 AKT3 PDGFB INS SOD3 HSP90B1 PIK3R1 MDM2 TLR4 BAD EGFR LMNA IGF1 AKT2 VCAM1 HK1 PIK3CG HK2 MMP14 ENO1 AKT1 PGK1 EIF4E SOD2 TSC2 ANGPT2 TGFB1 IGF1R PRKAA1 NOS3 IL6 SHC1 TGFA LDHA STAT5B EDN1 TGFBR1 MMP2 RELA TIMP1 TGFB2 RPS6KB1 SMAD4 PIK3R2 PRKCG ETS1 THBS1 NRP1 TNF EPAS1 SMAD3 IFNG MMP3 DPP4 EP300 STC2 ARNT ENO2 CYP1A1 VEGFA SERPINE1 CAV1 EGF STAT3 TEK
Column: 41598_2022_15246_MOESM1_ESM.xlsx-ST_24-Unnamed_2; 41598_2022_15246_MOESM1_ESM.xlsx-ST_25-Unnamed_2; 41598_2022_15246_MOESM1_ESM.xlsx-ST_27-Unnamed_1
Caption: genomic alterations in TP53 (0.476), PIK3CA (0.341), and COPS5 (0.246) (Fig. 1B and Table **S1**)  Supplementary Information

Genes (1900): TRPV6 SMARCC1 APBA2 DACH2 PIP GZMB SERPINE2 INPPL1 PPP1R9B PDPN ASPN RAD21 ALCAM HDAC10 BCL2 SDHB LGALS1 MIA CCR9 BAD EPS8 KRT20 EPB41L3 XRCC2 HOPX PCDH9 FAS CREM TGIF2 UBE2V1 CCN6 NFKB2 HNRNPM BMP5 IL1A CD164 ADORA2B PRKCE RPL39 TNFRSF11A GADD45A ADRB2 CAT MMP10 THPO CRTC2 FERMT2 GBP2 NBN ACKR2 SRXN1 DOCK4 KRT6A MAPK3 MST1R WWOX VWCE CR1 SOCS1 DIXDC1 ERG EDNRB CHAF1B TCF7L2 PLAGL1 CLOCK BRS3 LIN28B ACTL6A NCOA3 FNDC3B DAB2IP MMP17 CCR4 LARGE2 MITF SIX1 AURKB BIRC3 IMP3 HIF1A IGFBP2 ACTR3 TRIM28 GPC3 PAX7 AMACR MAML1 GOLPH3 SPINK1 TOP2A PRRX1 ST14 RICTOR SDR9C7 PREX2 UGT2B17 MAGED1 INHBC FN1 PIP4K2A ITGB8 NR4A2 CLDN5 MPZL1 CD55 GJA1 CA1 VEGFA EGLN3 ACE PAG1 ALOX5 ITGB5 GNA12 TNFRSF1B MZF1 AGTR2 VAV3 CCR7 PROX1 KATNA1 SRPK1 DDR1 MME ADGRL3 SOX12 MARK2 UPP1 HOXB7 LCP1 UGT2B15 XRCC1 SERPINB5 ADAM28 TPX2 RNH1 SFRP2 NKX2-1 ARHGAP35 LIFR BMP1 BCAR1 ARHGAP5 ILRUN CARD10 VMP1 MTHFR SMURF2 TYK2 CEACAM1 UPF1 GLI2 MECP2 SETDB1 FOXJ2 CYP3A4 TNFRSF4 AKT2 TFF1 CANX BCL2L2 CHEK2 TBL1XR1 TGFB1 RPS6KA3 PRKCA LDHA SET ADIPOQ ERCC1 EMP1 IL17RB TMBIM4 RASSF10 GHR MICA EIF4B GMNN RAB1B ATP11A ZNF148 CRMP1 NKX3-1 FABP3 EZR FGFBP1 RBM5 SUV39H1 S100A8 ALYREF BNIP3 ELF1 RTKN ESAM TACSTD2 DIRAS1 PITX2 LPAR1 PLA1A CD47 SMAD6 KLK13 CHRM3 ADAM9 SHH DIRAS3 ENAH EP300 TNFSF12 CLU TP53 TYRP1 GSC CLIC3 CAPNS1 SENP3 BRMS1 CERS6 KHDRBS1 FGFR1 GDNF USP14 LAMA5 PIEZO1 MAGEC2 ST8SIA1 PRMT7 ZFX PAX2 MCAM LCN2 CDCP1 FOXA2 RERG RTRAF MCF2 ALDH1A3 AKT3 RALA MYB DAG1 CCN1 SCUBE2 CASP10 FLOT2 SLC9A1 PRMT1 FADD ARTN NF2 PTPN1 CLDN1 HMGA1 SEMA4D HOXC8 KITLG RAB37 CXCL12 CRIPTO DOCK1 ATP5F1B LOXL2 RASAL2 NFATC1 SPARC PITX1 YWHAE ITGB1 BMI1 PML PIGR FERMT1 LGR5 INHBA HPN LATS2 UBE2I ALDH3A1 FAM120A TP73 IKBKB DNM2 KISS1R CYB5R3 PIK3CA CA2 HIC1 FLI1 MSRA AAMP WASL FGFR3 CBR1 DSC3 SLC2A1 ACP5 EGR3 RASSF2 MTDH TYMP NOTCH1 SP3 MT-CO2 DPPA2 DEFB103B DDB2 RELB PLG HOXA9 RETN SMYD3 PRDX6 EPC1 ADAMTS13 KCNMA1 EGR1 CTNNAL1 MIEN1 SOX4 MMP12 LRP6 AFAP1L1 HOXB5 THY1 G6PD LASP1 CXCR2 LTBP1 LEPR CXCR4 CLIP1 JAM3 LARGE1 WT1 NOS3 KLK8 EPHA10 PRKCI TBK1 FGF2 SEMA3F TSPAN8 RHOB MMP7 CDC73 ITGAV CRABP2 S100B SDC2 CXCR1 ROR1 APOM CALCA PCDH10 PPIAL4E BCL2L12 DSG3 VTCN1 GUSB IGFBP1 HAMP MTBP CRP KDM5A HNF1A PAX3 AGR3 TLR2 ROBO1 MXD1 PDIA3 HMGA2 F2RL1 GPI ERBB2 PTPN13 MRPL44 TFAP4 KDM3A SPINT2 NTRK3 STIM1 CTLA4 GSTT1 TNFSF11 LPAR2 TACR1 ELAVL4 KIF3C PDGFRA EIF5A2 FLT4 TNS1 TNFRSF11B WSB1 CCND2 NLRP1 IGFBP7 ARHGDIB ESR2 HOXA5 PTPN11 NES IL13 CTNNB1 NUAK1 DEPDC1B SQLE TIAM1 SIRT1 MAPK9 HVCN1 PRDX1 BDKRB2 SCARB2 STC2 CXCL14 CBX4 E2F1 ESR1 CCR5 F7 F3 HAX1 KDR HYAL1 APC NISCH PTPRD HNRNPK MMP8 AMBP SDC1 CEBPB ANOS1 BCL2L11 CD82 PRDX4 KLF2 PTHLH IGF2BP3 TBX3 PLOD2 PSAP RBBP8 MAPK12 PPT1 SGK1 PTTG1 TNFAIP1 MAPK1 HSP90B1 STX6 MUC6 PTGER3 FOXD3 LARP7 UTRN NUDCD1 MGAT5 MSN STAT6 PBX3 TGFB2 CDH3 LAPTM4B PRSS8 IRS1 RELA ARHGDIA RAB22A CUX1 AR SPAG9 OGG1 FSCN1 SLC3A2 GLG1 PITPNM1 IRF7 PLS3 LMCD1 CYP3A5 CAPG SS18 SNCG ZEB2 ELK3 NME3 CADM1 ENO2 RNF180 IDH1 NOG YAP1 HLA-E VIM KMT5A EPO TNS2 ISG15 CXCL10 TNFAIP8 DNAJA3 PLD2 PPP1R13L ITGA3 ARMC8 RLN2 VAV2 KIF14 DROSHA STUB1 TRAF6 SDCBP CTSZ LAMB3 HNF4A IFITM1 EHD2 JAK2 AQP8 GLI3 FER HPSE2 APOBEC3G VCP LHCGR SCGB2A1 CCL7 MSLN MARCKS ARRB1 BRCA2 TRIM32 SMAD7 EGFR TRPS1 ECM1 GAB1 SEMA4C TRAP1 TNS4 ZNF217 BMP6 IL24 BLTP2 ARG1 NPPA TRPC1 KRT18 HOMER1 SCRN1 ITGB2 AGER PTEN SFN TPST1 GHRL ZEB1 RAB40B CBLB FGF19 GSDMB SCGB2A2 FOLH1 TFCP2 ASCL2 IL32 NEDD4 SERPINF1 CDH12 NPEPPS CHRNA7 NUCKS1 CPEB2 LYNX1 IFIT2 WNT5A ATAD2 CDH13 RAB23 USP22 MYOD1 LEF1 CBX5 ECT2 KIF2C NDRG2 PLCE1 P4HA2 DPYSL3 STAT5A TNFAIP3 AXL LIMA1 SMURF1 IKBKE ACTA2 HNRNPD TMEM88 TGFBR1 GABRA3 PPIA CLCN3 HPSE TNFRSF6B TGFBR3 IRS2 DAB2 CDH11 ID1 SELP RABGEF1 CLEC2A GLRX3 RPSA SELE ITGB4 MAPKAP1 CYCS ARID4A MMP3 GPNMB HK1 PROC PRKD1 CDK1 WNT1 RCN1 PTGS2 HOXD9 PSCA MTA2 CEMIP ETS1 LLGL2 KLK3 PDGFRB SERBP1 TAP1 WNT2B ACE2 FOXO1 GDF2 HTT CTHRC1 CHGA CRIM1 ATF4 RAB1A CUL1 EGF LAMTOR1 WASF3 KLF17 AQP5 FMNL2 IGSF8 HSPA9 VEGFB PLA2G10 HDAC1 CCL1 PLAUR EPHA7 TNFSF13 LIPH SKP2 FLT1 MYO1B TERT SLC39A6 GAL3ST2 PKD1 DNMT3B CXCL1 VANGL1 TLR9 PFN1 PEBP1 MUC16 RAC1 F2 APEX1 WRAP53 GGCT SERPINA5 ZFP36 STAT3 ERBB3 CCL8 VCAN EHMT2 SATB1 ZBTB33 AUTS2 NOTCH3 TNFRSF10A PTPN2 DIAPH1 BCL2L1 CALU IQSEC1 PLD1 TPD52 MTSS1 FUS BSG PDCD6IP LLGL1 GFRA1 PARP1 UIMC1 FGF11 IL17A OPCML B3GNT8 TP63 PECAM1 SPRR2B CLDN3 SPINT1 ANXA7 AQP3 TMEM8B PTAFR NEU1 HSP90AA1 FBXO11 ADGRG1 CYLD SLIT2 CD34 BRCA1 PARVA SLC16A4 EPHB1 CACUL1 PIWIL2 GPAT3 PTP4A2 SCN1B ANGPTL4 CCNB2 ANGPTL6 LOXL4 ARL2BP NANOG IL1B NET1 HEY1 MMP9 HSPA5 MET CCL18 PRLR STMN1 BECN1 CAV1 PDCD1 RSF1 MIF E2F3 HSPA4 EPHA4 TAGLN ITGA4 HYAL3 TM4SF5 PSME2 IL13RA1 FBN1 APAF1 CXADR FLNA CSPG4 MDM2 MAP3K11 CRYAB PCNA PLXNB1 RGS5 CLDN7 TNN RDX CSF1 FGL2 RALGDS PTP4A3 RAB25 STAT1 TLR3 MAPK13 PRKD3 LGALS3BP OLR1 JUN AKR1C3 DIABLO CDK5RAP3 MTAP MUC1 CDKN1A ADAMTS18 TIMP1 FILIP1 ABI1 CYP2J2 TFPI2 CREB3 KARS1 ARHGEF1 TSC2 NRP1 REG4 TWIST1 CTNND1 PIK3R2 ADAM17 PRKDC ANGPTL2 NRG1 NRP2 DDA1 TMBIM6 TUSC3 CEACAM6 MAP2 UBA2 CNBP PRDX2 LOX RASSF5 CHI3L1 LIMK2 CITED2 MAF TRIM25 RUNX2 EVI5 SSX2IP ABL1 ACTR2 UGCG OTUB1 ERAS FCGRT HSPB1 MAP1LC3A NGF DKK3 TNF PDGFB CASP3 ABI2 ADAM15 SOX2 KLK4 EBAG9 STX2 PTCH1 ARHGEF2 KDM4B PIM1 BAG2 BAX CREB5 RAB5A ZNF382 CARD9 BGN YES1 KISS1 FGFR2 TM4SF1 SH2B1 MMP14 SRA1 MKI67 DKK1 NRAS HDGF ERAP1 CSTA UCP2 CLEC4M TACC3 HSPD1 PTPN6 MBD2 PTGER1 JUP MBNL1 CLDN11 IFNAR2 FOXQ1 IL23A SULF2 KRT17 PLXDC1 CSNK1A1 ROCK1 ITGA5 DVL2 FAP NOS2 KRAS CDC42 CHUK RAP1B NAA10 GAS1 CTNNA1 HOXA1 DNAJB6 METAP2 SMAD1 ILK MPP3 DLEC1 PDLIM1 ACKR3 PPARG INS CD276 FASN RARG TRIM33 MGAT3 ARNT SNAI1 RADIL ST6GAL1 IRX2 SENP1 FXYD5 ANGPT1 ADM C1QBP GKN2 CALR PPARGC1A STC1 CTAG1B CTNNA3 CST6 CERS2 SRC COL4A6 ZNF703 API5 MRTFA TRIM29 TCF12 TSLP SCGN ING4 CD200 S100P RAC3 GRB7 KRT75 LYN CCL14 TTF2 CMTM3 THBS2 PPP3CA RAP1A MED23 TMPRSS4 WWTR1 ANXA3 PAK5 FOXN3 CD63 ARID1A SLITRK3 PELP1 GCNT2 PKP3 INPP4B PRSS3 AGT CLDN18 GJB2 MSI1 CTSD GNRH2 CLEC1B PKM MUCL1 UCHL1 NUCB2 CNR1 AKR1C2 SFRP1 HDAC2 TPM1 PSMA7 PRAME SERPINB3 SOCS3 GRB2 NGFR CITED1 BMP7 COP1 CRKL SETD1A SPOCK1 MAPK7 BIRC7 CBR3 UBD CCL2 ETV4 WNT3A IHH ADAM23 CASP8 PER1 CLDN16 CCR6 H2AX SMPD3 RAD51 CD81 SNAI2 SIK1 SND1 WNT7B HSPB2 PLA2G2A EYA2 VDR RIOK3 ITIH3 ENG ANXA2 ANO9 SOX9 H3-4 BRD7 EPHB2 FZD2 ADGRF5 CD4 MGMT TYR DEPTOR KRT34 CETN1 CXCL3 TTC9 MAGEC1 KLF6 ESM1 DDR2 PLAAT4 PGR ZFHX3 TBX21 KRT7 DEK FBN2 ANGPT2 VLDLR DNAJB4 TSPAN12 CORO1C RNF111 NAB2 POSTN LGI1 TMEM207 LAT PAX4 LIMK1 GRM4 MSR1 PIWIL4 ANXA4 IL34 MLANA RETNLB PCSK9 SIRT6 ICAM1 HRC RAB11FIP4 PHB1 ID3 PARD3 TRIM16 CXCL2 CX3CR1 BAZ2A SYK FRAT1 SAE1 MAPK14 LAMC2 MAP7D3 BDNF RHOA CDH1 CHRNA4 IGFBP4 ZDHHC2 MMP28 SMAD4 CLIC1 IL17RA PREX1 MAL AHR MPL FANCD2 VSNL1 PALLD TSG101 IRAK1 TBXAS1 MAP1LC3B DICER1 BAG3 STK11 SPP1 EVL ODC1 CLDN4 ZBTB16 ETS2 CD44 ULK1 TPP1 LYVE1 ACTN4 PXN WASF2 HK2 AKAP12 SRR KRT14 SLC39A4 PTX3 LTB4R2 TEK IFNG KCNN4 RGS2 OGT NUPR1 CYP19A1 ID2 GDF15 RAG2 ALPP G3BP1 IL12A SMAD2 JDP2 SIRT7 SAMD9 CKS1B CDKN2A AMFR FAIM2 ACVR1C NEDD4L BAP1 TGFBI DKK4 NCOA4 EGFL7 FOSL1 WNT11 PTK2B CD74 MAP3K7 FOXM1 TIMP3 RAPGEF3 NOX1 PRKD2 RRM1 ZBTB20 DUSP6 HP PTPRR STOML2 ANTXR1 MYO10 VEGFC BCAT1 DACH1 SYTL2 ITGA6 KDM6B MRC2 POMC RNASE1 SERPINE1 YWHAZ RAN S100A11 DLX4 UNC5B TXN ERBB4 CEACAM5 RALBP1 TGM2 KRT19 EIF4E S100A9 PRDM2 ADAM10 PLXND1 CCL21 CCN2 ANO1 MTOR PDCD4 YBX1 PLK1 MAOA PTGIS HTRA3 ALOX15 LMNA IL6 ETV7 TMBIM1 PLK4 MYO5A SOX17 PEAK1 IL7R TRPM7 FOS IL7 ALDH1A1 B4GALT1 SMO IL5 RALB ACOT8 GPR87 NTN1 FOXC1 PGF BIRC5 TLR4 GPX1 IQGAP1 DHFR SOX8 TFF3 NME2 CCND1 MMP15 SHC1 TTC36 CCNG1 VEZT GSK3B MTA1 PPM1D PRKCG NEDD9 KEAP1 ENO1 MDK ACKR1 ANXA1 GLI1 CD80 PCMT1 FPR2 MYH9 TPM3 EPHB4 SOD2 PPARD CXCL8 MMP21 LRRFIP1 BST2 TNFRSF1A DRG1 CD109 DLC1 PMEL EIF6 KL S100A2 IL33R ASS1 NUCLEOLIN BRAF ECE1 SSR4 NR2E3 S100A6 CDKN1B POPDC1 KIT KNG1 TXNIP IL11 MASP2 ESRP1 ANXA2R NOD2 BMP2 IL18 CA9 CDK4 NCOA2 SFTPA1 UMPS GAS6 ZHX2 GATA3 GHITM DUSP1 GNA13 ARHGEF39 MMP1 KDM1A XCR1 CENPW CACYBP KCNJ1 PPA1 EPAS1 TSPAN2 EPSTI1 ADGRE5 AURKA CCDC88C CYP1A1 NAMPT PIN1 CXCR6 CCNG2 LIMS1 PLA2G3 DACT2 S100A4 FOXO4 ORAI1 ONECUT1 CCR1 ZNF350 BIN1 SCARA3 MOB1A MACC1 LGALS8 SSTR4 FABP5 NME1 RASA1 PAQR3 CBX7 COL18A1 HTRA1 RGS16 FASLG MUC2 ABCA2 MAP2K7 AQP1 ATP2A3 KDM4C EFNB1 PREP UBE2C FOXC2 TNFRSF25 FOXE1 NME9 FMNL3 TET2 IL22 CTSS AIFM1 CDH17 KLF4 B3GAT1 CNTN1 MMP2 GJB1 SSTR2 CTSB HRG CLCA2 JAK1 HOXB9 ABCC5 CSE1L SUZ12 CHEK1 TMEM97 GIT1 CCL19 CD9 TWIST2 AJUBA CDH2 TRIT1 ADAMTS1 RUNX3 ERP29 SAA1 HSF1 FSCN2 TG PCBP1 EIF3I BMAL1 ENTPD1 KLK7 EMSY WWP1 CCNA2 GEMIN2 RAF1 RALGAPA2 PIK3R1 CEACAM3 LRG1 CRNN SLC2A3 PARD6A ARID4B CXXC4 PRAF2 OSBPL5 IL4 KRT5 FAM3B PROM1 IRX1 CT45A1 TET1 HRAS ST3GAL1 IL13RA2 IGFBP3 FOXO3 HMGB1 SPN COPS3 FABP1 S100A14 IL10 LYPD3 CASP9 ITIH1 EPCAM TRIP10 ECE2 LIF MMP16 DPEP1 MAP2K4 CSNK2B RLN1 TBX2 CTNND2 FLOT1 AFP CD151 ALDOA IGFBP5 BAG1 PEBP4 CFL1 RPS27 ACTB ENPP2 CBL PMP22 PLEC PARK7 PTK6 SYTL1 CCL3 ITGAM VASH1 NME1-NME2 THBS1 CDX2 MST1 HAS1 BLACAT1 XRCC5 HMOX1 TSPAN7 IGF1 WIF1 FST CDCA8 POU5F1 STAT5B FYN GALNT3 ITGB3BP ATM LAP3 FOXJ1 SYNPO2 SLPI CEBPA NTRK1 ARF6 NTRK2 IL2RG PIWIL1 PAX5 PAK4 HIP1 NMU PPP2CA ABCG2 NR1H4 PIAS1 HBEGF BCL9 ROCK2 RRAS2 HNRNPAB CTTN GPC5 ANKRD12 CAMP TPBG FDFT1 SMARCA4 GNPTG PLPP5 ALDH7A1 MUC20 ADAM8 ADAM12 CD40 MUC5AC TGFA LGR4 B2M IL4R OCLN TIMP2 CTSH KRT8 GRN SP1 PSMD10 WLS ING1 RRP1B TUBB4B ELF5 SEMA3E SLC1A5 F2R GATA6 COL3A1 MACROD1 KLF5 ODAM RPS6KB1 NOB1 IL19 NDUFA13 HMMR PLAU FOSB MED19 EFNB2 CXCR3 MAP3K1 MCL1 NFKB1 NLRP3 IL2 LGI4 PGK1 GAB2 KCNH1 SATB2 CD14 MMP11 NDUFB9 CCN5 EPOR HOXB13 B4GALT3 PTPN3 HDAC4 ITGB3 LRRC26 MX1 CBX8 DLL4 GNB3 PTGS1 ARL6IP5 EIF1AX SERPIND1 AMOT EIF4EBP1 P2RY2 RECQL FURIN CCDC88A RNF41 EDNRA CREB1 CAP1 USP28 NCR3LG1 PRL MLH1 ABL2 TMSB15A SMARCE1 PIK3CG CASS4 TES NT5E APMAP AGR2 LIN28A TMSB4X TMPRSS2 FOXL1 ASAP1 NAT1 FGFR4 OPRM1 BIRC2 B3GNT7 SERPINB4 HTRA2 NCOR2 CLIC4 NR4A1 MCTS1 B3GNT3 STARD13 TMEM100 HGF CDK8 KLF8 SPON2 DPP4 CCL22 PDLIM7 NFE2L2 NRF1 GATA4 ELMO1 PAX8 NDRG1 THRB ATP6V1C1 UNC45A JAG2 PAK1 AGTR1 G3BP2 FHL2 MUC13 ORM2 CHFR EZH2 FZD7 VEGFD GPER1 ZBTB7A CD274 PODXL SRGN CD24 RARB EPHB3 MFAP3L RAB27B PTP4A1 RECK TNK2 AXIN2 OSM SKIL TNS3 SIAH1 NFATC2 TNFAIP2 FSTL1 YY1 RAB3D CD22 CFTR KLK6 PTGES TGFBR2 CXCL6 YWHAG FOXF2 SEMA4B FOXP3 GCNT1 ITGB6 CLCA1 MUC4 TJP1 IGF2BP1 SETD2 PLAAT3 RACGAP1 IGF1R MMP13 HNRNPA1 CPEB4 FXR1 NR2C2 EPHA2 MDC1 MAGEA9 XIAP GSTM1 HTATIP2 LGALS9 VASP MAPK8 AFAP1L2 PRNP TIPE2 PRKAA1 KIR2DL4 MTA3 IBSP JAG1 RABEP1 BAK1 MMS19 SEMA6B SOD3 ZNF592 S100A7 SESN2 SRF SEMA5A COL1A1 FBXW7 TPM2 MYC LEP VCAM1 NFIB FGF1 PITPNM3 CHD1L ITGA2 HLA-G FHIT MBD1 LAMP3 SDC4 MAGEA3 F11R CNDP1 EMP3 BBC3 STYK1 RB1 CLEC4G MYO9B HSP90AB1 PTK7 TXNDC12 CSNK2A1 ENPP1 CST3 DAPK1 SALL4 TNFRSF12A CPE TYMS XAGE1B HES1 BMP4 ALK UBE2N ABCB1 ATF3 SPHK1 BTG1 S100A10 ETV1 RAC2 LZTS1 CYP1B1 ELAVL1 TAC1 L1CAM IVNS1ABP LRP5 RHOC GPR68 LGALS3 CXCR5 LGALS2 CCN4 FKBP5 DLL1 NDC80 DNMT3A PTK2 FGF8 GSN TFF2 FBLN5 SELPLG CTSL EPHA1 ATG10 SCGB3A1 FOXK1 CCNB1 NR2F2 PRKCZ WFDC2 WASF1 PINX1 GPX3 MLF2 SYNJ2 RACK1 UHRF1 S1PR1 MMP26 TRAF4 GPR4 MSH2 SMARCB1 GSTP1 ST6GALNAC2 GSTM3 GRINA PBXIP1 OCIAD1 CCL5 BCAM AKT1 DDIT3 SPDEF MTNR1A GNAI1 MYCN SMAD3 FUBP1 PSME3 CTSK RET PTH1R RASSF1 RXRA MAEL EFEMP1 FXYD3 NOL3 MYD88 FERMT3 PARVB TNC EREG KAT5 ALPL IDO1 AFDN CPNE3 GKN1 CCAR2 BAIAP2 MIA3 CRK C1QA ING5 EDN1 TCF3 TNFRSF10B DPYD
Column: 41598_2022_15246_MOESM1_ESM.xlsx-ST_25-Unnamed_1
Caption: genomic alterations in TP53 (0.476), PIK3CA (0.341), and COPS5 (0.246) (Fig. 1B and Table **S1**)  Supplementary Information

Genes (112): HMOX2 TLR4 RBX1 BCL2 ENO1 PML CAV1 INS CAMK2D PRKAA2 CHRNA7 BAD MMP2 PLCG1 EGFR EGLN1 ADRA1B VEGFA SMAD4 IFNG IL1A VEGFC NRP2 TGFA CAMK2A TGFB2 ARNT ANGPT1 COPS5 CAMK2G TGFB1 MAP2K2 PIK3CG IGF1R EDNRA TEK NOS3 SMAD3 LTBR SPRY2 ERBB2 TGFBR1 PRKAA1 INSR PIK3CA STAT3 MMP3 MAPK1 BACH1 HIF3A PIK3CB AKT2 AKT1 RPS6KB1 MAPK3 TIMP1 CREBBP PIK3R3 TP53 ANGPT2 TGFB3 IGF1 ETS1 PDK1 PRKCB EDN1 AKT3 HIF1A NFKB1 ITPR1 LMNA IFNGR1 CDH1 MMP14 NOTCH1 BNIP3 HMOX1 ELOC PIK3R1 CDKN1B PDGFB PRKCA IL1B IL6R BBC3 EGF EP300 SHC1 MAP2K1 THBS1 CAMK2B SFRP1 MKNK1 E2F1 VHL CDKN1A EDNRB EGLN3 PRKCG IL6 ANGPT4 TSC2 IFNGR2 FLT1 MTOR TNF EGLN2 MDM2 RELA ADORA1 USF1 NOS1
Column: 41598_2022_15246_MOESM1_ESM.xlsx-ST_26-Supplementary_Table_26_Shortest_paths_from_hypoxia-related_proteins_to_metastasis_and_to_angiogenesis_by_using_CancerGeneNet_software; 41598_2022_15246_MOESM1_ESM.xlsx-ST_27-Unnamed_2
Caption: genomic alterations in TP53 (0.476), PIK3CA (0.341), and COPS5 (0.246) (Fig. 1B and Table **S1**)  Supplementary Information

Genes (73): OS9 ATP1B1 CHRNB2 CUL2 MDM4 NPEPPS ITPR2 AKT1 AKT3 RELA PFKL EGFR ANGPT1 CIAO3 RPS6KB1 SFRP1 LMNA PKLR TGFB2 EIF4EBP1 PDHA1 ERBB2 UCP2 MDM2 GAPDH COPS5 ELOC ALDOA SMAD4 TP53 SHC1 CDH1 E2F1 NDRG1 VHL IL6R EP300 HMOX2 PLOD2 SLC29A1 PIK3CA NOTCH1 AKT2 IGF1R USF1 ALDOC PFKP VEGFA EGLN1 CDKN1B PRKAA1 STAT5B RPS6KB2 ACTN4 PLCG1 TFRC ELF2 MAPK1 UBE2B PRKCA ARNT ATP1A2 PIK3CB ANGPT2 LDHB PSEN2 MAPK3 MTOR LTBR TSC2 ADORA1 RYR1 CREBBP
Column: 41598_2022_15246_MOESM1_ESM.xlsx-ST_27-Supplementary_Table_27_Integrated_analysis_of_OncoPrint_analysis_PPi_network_analysis_and_the_shortest_paths_to_metastasis_and_angiogenesis
Caption: genomic alterations in TP53 (0.476), PIK3CA (0.341), and COPS5 (0.246) (Fig. 1B and Table **S1**)  Supplementary Information

Genes (172): VEGFA SPRY2 LDHB PRKAA2 ENG LMNA CAMK2D ADRA1B CXCR4 SOD2 PGK1 EGLN2 TIMP1 PSEN2 LDHA EDNRA CDKN1B UBE2B NFKB1 EGLN3 CHRNB2 NDRG1 BNIP3 IFNG CAMK2G PFKL IL6R STAT3 CCL2 NOTCH1 EIF4E ANGPT4 BAD STAT5B MAPK3 E2F1 ADORA1 EP300 CAMK2B IGFBP2 CYP1A1 VHL PKLR IL1A BCL2 CIAO3 SMAD4 NRP1 BACH1 MAPK1 PIK3R1 NOS3 MMP14 HMOX2 CAMK2A PDK1 NOS2 BBC3 RPS6KB2 SMAD3 MKNK1 IL1B MMP3 MMP2 EPAS1 SHC1 PRKAA1 STC2 FLT1 RELA RBX1 SFRP1 GAPDH INS ANGPT2 ATP1B1 PIK3CB DPP4 TEK PRKCA ATP1A2 ITPR1 AKT1 TGFBR1 EGLN1 TFRC CUL2 PLOD2 VEGFC ELF2 SOD3 PRKCG IFNGR2 EGF ARNT EIF4EBP1 MDM4 SLC29A1 SERPINE1 TGFB3 HMOX1 IFNGR1 IGF1R COPS5 CAV1 CDH1 TP53 TNC INSR TGFA IGF1 HSP90B1 CREBBP PRKCB ACTN4 EDN1 MDM2 TGFB2 ENO1 LTBR NPEPPS AKT2 HIF3A PIK3R3 HK2 CDKN1A AKT3 EPO PML TSC2 PIK3CG ALDOC ANGPT1 NOS1 VLDLR VCAM1 RYR1 ALDOA ELOC CITED2 PDGFB MAP2K2 IGFBP1 EDNRB HK1 USF1 TGFB1 SLC2A1 CHRNA7 ERBB2 EGFR PIK3CA PLCG1 TLR4 RPS6KB1 ANGPTL4 MAP2K1 PIK3R2 THBS1 PFKP TNF ITPR2 ENO2 MTOR IL6 ETS1 PGF PDHA1 UCP2 OS9 NRP2 HIF1A
Column: 41598_2022_15246_MOESM1_ESM.xlsx-ST_28-Unnamed_2
Caption: genomic alterations in TP53 (0.476), PIK3CA (0.341), and COPS5 (0.246) (Fig. 1B and Table **S1**)  Supplementary Information

Genes (10): AKT1 IGF1R ERBB2 NOTCH1 AKT3 ANGPT2 EGFR PIK3CA VEGFA AKT2
Column: 41598_2022_15246_MOESM1_ESM.xlsx-ST_30-Supplementary_Table_30_Clinical_trials_of_hypoxic_genes_with_drugs_related_to_metastasis
Caption: genomic alterations in TP53 (0.476), PIK3CA (0.341), and COPS5 (0.246) (Fig. 1B and Table **S1**)  Supplementary Information

Paper: PMC9246854
